Paper: PMC12789668
Gene lists read by software from the paper's tables and supplementary files (Rummagene). Names were converted to human gene symbols, whatever the organism studied; row order is not kept.

Column: 41598_2025_30784_MOESM1_ESM.pdf-0-Disease_targets
Genes (38): ACE, ACTB, AKT1, BCL2, CCL2, CD274, CDKN2A, CRP, CSF2, CTNNB1, CXCL8, EGFR, ESR1, HIF1A, IFNG, IGF1, IL10, IL17A, IL1A, IL1B, IL6, KRAS, MAPK1, MMP2, MMP9, PIK3CA, PIK3CB, PIK3CD, PIK3CG, PTEN, PTGS2, SMUG1, STAT3, TGFB1, TLR4, TNF, TP53, VEGFA

Column: 41598_2025_30784_MOESM1_ESM.pdf-0-Unnamed_0
Genes (39): AHSA1, AIMP2, ALK, CCL5, CCN2, CD40, CDKN1A, CFTR, COL1A1, CRK, DNMT1, ELN, FBN1, FOS, GPT, GRAP2, HP, HSPA4, IGF1R, IL33, KRT20, LGALS3, MAPK8, MMP3, NFKB1, NOS1, PDCD1, PDGFRB, POLDIP2, RAF1, RBM45, RELA, RNF19A, SERPINA1, SMAD3, TGFBR2, TNFRSF1A, TWIST1, VWF

Column: 41598_2025_30784_MOESM1_ESM.pdf-0-Unnamed_1
Genes (39): ALOX5, ANGPT1, ANXA1, ARCN1, BRD4, C3, CCR7, CD36, CKAP4, COL18A1, CXCR2, E2F1, EP300, ETS1, F2R, FHIT, FOXM1, GLI2, HDAC9, HSPA5, HSPB3, IGFBP3, JUN, KL, LOX, LPA, MMP13, MMP7, PRKAA1, PTK2B, ROS1, RTEL1, SDC1, SPARC, TGFBR1, TIMP3, TXN, UVRAG, XIAP

Column: 41598_2025_30784_MOESM1_ESM.pdf-0-Unnamed_2
Genes (30): ABCA1, AR, CD4, CDK4, COL1A2, CP, CTLA4, CYP2A6, EDNRA, ELANE, ENG, ERCC2, F2, IGF2, IRF1, LMNA, MLH1, NF1, NOS3, PDGFRA, RYR1, SHH, SLC2A1, SOD1, SRC, STK11, STN1, TSC1, TUBB3, VHL

Column: 41598_2025_30784_MOESM1_ESM.pdf-0-Unnamed_3
Genes (36): ADIPOQ, AGT, BRCA2, CAV1, CSF3, CXCR4, EDN1, EGF, EZH2, FAS, FGF2, FGFR2, FN1, GABPA, HGF, HLA-A, HLA-B, HMGB1, HMOX1, ICAM1, IL18, IL1RN, JAK2, KIT, MECP2, MPO, NLRP3, NOS2, NOTCH1, PTPN11, REN, SERPINE1, SIRT1, TERT, TLR2, VIM

Column: 41598_2025_30784_MOESM1_ESM.pdf-0-Unnamed_4
Genes (38): ABCG2, AGTR1, APOA1, BCHE, BMP4, CCR2, CDKN2B, CEACAM5, CHI3L1, CNR1, CREBBP, DECR1, EGR1, FASLG, FOXO3, GDF15, GLB1, HFE, HSPB1, JAG1, MRC1, MT-CO1, NOD2, NT5E, PLAU, POSTN, RAC1, RPE65, RUNX2, SOAT1, TGFA, TLR3, TNFRSF1B, VCAM1, VIP, WNT5A, XRCC1, YAP1

Column: 41598_2025_30784_MOESM1_ESM.pdf-0-Unnamed_5
Genes (34): ALB, APC, APOE, ATM, BRAF, BRCA1, CASP8, CDH1, COL3A1, DICER1, DSP, ERCC6, FGFR1, FGFR3, HRAS, INS, MAP2K1, MET, MIF, MUC5B, MYC, NKX2-1, NRAS, PARN, PDGFB, PPARG, PRKN, RB1, RTEL1, SFTPA1, SFTPC, SMAD4, TEK, TNFRSF8

Column: 41598_2025_30784_MOESM1_ESM.pdf-0-Unnamed_6
Genes (31): BAX, BIRC5, BMP2, BMP6, CEACAM6, CEP290, CYP1A1, GJB2, HBB, IL2RA, INPP5E, INSR, KCNQ1, KDR, KIF21A, LPL, MAPK3, MARS1, MEN1, MSH2, NR3C2, PLA2G6, PPP2R1B, SETD2, SFTPD, SLC9A3, SMARCA4, SOX9, TGFB2, TMEM67, TTN

Column: 41598_2025_30784_MOESM1_ESM.pdf-1-IL4
Genes (12): ABCB1, BDNF, CASP3, CCND1, ERBB2, IL2, LEP, MT-CO2, MTOR, NFE2L2, SPP1, TP63

Column: 41598_2025_30784_MOESM1_ESM.pdf-1-NR1I2
Genes (11): AGER, ANGPT2, CD68, HSP90AA1, MS4A1, NTRK1, SYT1, TLR9, TNFSF10, TTR, WNK1

Column: 41598_2025_30784_MOESM1_ESM.pdf-1-PTGS1
Genes (12): ADAM17, DNMT3B, FGF23, KLF4, PRKAA2, RETN, S100A4, SMN1, SOCS1, STAT4, TGM2, ZEB1

Column: 41598_2025_30784_MOESM1_ESM.pdf-1-SLC11A1
Genes (10): ADRB2, CDKN1B, GJA1, GSTM1, HLA-DQB1, KNG1, PKD1, SCNN1A, SLC67A1, STX1A

Column: 41598_2025_30784_MOESM1_ESM.pdf-1-CXCL10
Genes (11): CXCL12, IL13, MAPK14, MMP1, MUC1, NR3C1, PCNA, PLG, PTCH1, RET, TIMP1

Column: 41598_2025_30784_MOESM1_ESM.pdf-1-BECN1
Genes (11): CD163, CD28, CST3, CXCR3, DKK1, GLI1, GORASP1, LGALS1, RAD51, S100A9, TNC

Column: 41598_2025_30784_MOESM1_ESM.pdf-1-CFTR-
Genes (8): FCGR2A, MDM2, PTGDR, SCN1A, SFTPA2, SFTPB, STAT1, TSC2

Column: 41598_2025_30784_MOESM1_ESM.pdf-1-HMGA2
Genes (10): APOB, CEACAM3, ERCC1, FAM13A, GBA1, GNAS, GSTP1, MTHFR, PARP1, TFRC

Column: 41598_2025_30784_MOESM1_ESM.pdf-2-Unnamed_0
Genes (27): AKR1C2, APEX1, BLM, CHRNB4, CLK4, CTSD, CYP3A4, FPR1, GLRA1, HSD17B10, KLF5, MAPK1, NFKB1, NPC1, NR4A1, PSMB1, PTGER1, PTPN11, PTPN2, RAB9A, RORB, SAE1, SLC2A1, SLC6A5, THRA, TRIM24, TTR

Column: 41598_2025_30784_MOESM1_ESM.pdf-2-Unnamed_1
Genes (27): ACHE, ADRB1, CCNE1, CHRM1, CHRM3, CHUK, FABP4, FGR, GRIA4, GRIK5, GRM1, GRM3, GRM5, GRM8, HDAC2, ITK, LMNA, MARK4, MGLL, NR3C2, PKM, PRKCA, PRKCD, PTPN1, SCD, SCN9A, SOS1

Column: 41598_2025_30784_MOESM1_ESM.pdf-2-Unnamed_2
Genes (27): ABCB1, BRD4, BRDT, CARM1, CDK7, CLK2, CPT2, CTSB, F2, F7, FBP1, GHSR, GSK3A, HDAC11, HDAC4, HPSE, HTR2A, HTR7, ICMT, MERTK, PDE7A, PRMT6, S1PR2, SIRT1, TDO2, TNIK, WDR5

Column: 41598_2025_30784_MOESM1_ESM.pdf-2-Unnamed_3
Genes (27): BAD, BCL2, CALM1, CCNA2, CHKA, DHFR, EPHX1, ERAP2, EZH2, FASN, FKBP1A, GBA1, GGH, GLB1, GSTM2, ITGA2B, ITGAV, NAMPT, NR2E3, PSMB5, PTGDR, PTGER3, RELA, SLC5A11, SLC6A3, STS, TYRO3

Column: 41598_2025_30784_MOESM1_ESM.pdf-3-CDK5
Genes (44): ADAM10, ALOX12, CAMKK2, CAPN1, CDC25B, CDC25C, CHRM5, CHRNA1, CPT1B, CSNK2B, DPP7, DPP8, DPP9, EGLN1, EPHB2, ERAP1, FPR2, GPR6, GUSB, HPGD, HTR3A, KDM6B, LGALS3, MAP2K2, MDM4, NFE2L2, NR1I2, NTSR2, PDGFRA, PIK3R1, PIN1, PLAT, PRCP, PREP, PTGER2, QRFPR, RPS6KA6, SCN3A, SLC9A1, STAT1, TBXAS1, TDP1, TOP2A, ULK3

Column: 41598_2025_30784_MOESM1_ESM.pdf-3-CHRM2
Genes (44): ADORA2A, ADORA2B, ADORA3, CA1, CA12, CA14, CA2, CA9, DHODH, EPHX2, F3, FPR3, GPR17, HDAC10, HDAC5, HDAC9, HRAS, IMPDH1, ITGB1, KDM4A, KDM4C, LGALS4, LGALS8, MC4R, MMP1, MMP12, MMP13, MMP2, MMP7, MMP8, P2RX7, PLA2G2A, PROC, RPS6KA3, SLC1A1, SLC28A3, SLC29A1, SLC5A1, SLC5A2, SLC5A4, SRD5A1, STING1, TLR8, TYR

Column: 41598_2025_30784_MOESM1_ESM.pdf-3-SREBF2
Genes (44): ACP1, AKR1B10, ATP12A, BACE1, BACE2, CDC25A, CES2, CYP2C19, DHCR7, DRD2, FABP1, FABP3, FABP5, FDFT1, G6PD, GRM2, HSD11B2, HTR2B, IDO1, MAPK3, MDM2, NR1I3, NR3C1, PLA2G1B, POLB, PPARD, PRKCB, PRKCE, PRKCG, PRKCQ, PTAFR, PTGES, PTGIR, PTPN6, PTPRF, RORA, SERPINA6, SHH, SIGMAR1, SLC6A2, SLC6A4, SQLE, UGT2B7, VDR

Column: 41598_2025_30784_MOESM1_ESM.pdf-3-TEC
Genes (44): ADRA1D, ADRA2B, AHCY, BRD9, CD38, CDC7, CETP, CHRNA3, CHRNA4, CREBBP, CSNK2A2, CTRB1, DNMT1, DNMT3L, DUSP1, FYN, GABRA1, GABRA2, GABRB3, GPR84, GSTP1, HDAC3, HPGDS, HTT, JAK2, KAT2B, KDM5A, KDM5B, KDM5C, KLKB1, LNPEP, MALT1, MAP4K4, MCL1, MINK1, NOS1, NT5E, NTSR1, NUDT1, PRMT1, PRMT5, PTPRC, TGM2, TYK2

Column: 41598_2025_30784_MOESM1_ESM.pdf-3-NOS2
Genes (44): ABCC1, ACACB, ADORA1, AKT3, AOC3, ARG2, CASP8, CCR1, CCR5, CHRM4, CTSG, CYP2A6, CYSLTR2, DCUN1D1, DOT1L, EP300, GPR35, GRB2, ITGB3, KLK1, MAP3K5, MTOR, NAAA, OPRD1, OPRM1, P2RY12, PIK3CB, PIK3CD, PKN1, PRKACA, PRSS1, PTGS1, RXFP1, S1PR3, S1PR4, S1PR5, SCN4A, SLC40A1, SPHK1, TACR2, TGFB1, TMPRSS6, TOP1, ZAP70

Column: 41598_2025_30784_MOESM1_ESM.pdf-3-CYP19A1
Genes (44): BRAF, CA5A, CA6, CA7, CCNA2, CCNE2, CDK5R1, CHIA, DUT, EDNRA, ENPP1, ERN1, FLT1, GAPDH, GBA1, GCK, HCK, HK1, HK2, HLCS, HSP90AB1, HSPA5, HSPA8, IL2, KCNH2, MAP2K1, MAP3K14, MAPK8, MMP14, NLK, NQO1, NTRK1, OPRK1, PTGER4, PTGFR, SELE, SELL, SELP, SIRT2, TBK1, THRB, TYMS, UPP1, YES1

Column: 41598_2025_30784_MOESM1_ESM.pdf-3-GAK
Genes (43): ALOX5AP, APP, BMP1, CCNB1, CD81, CDK5R1, CMA1, CTSK, CTSS, CYP11B1, CYP11B2, F11, FAAH, FFAR1, FNTA, GCGR, GRM4, ILK, KCNA3, KCNB1, LTB4R, MAOB, MKNK2, MMP10, NISCH, P2RY1, PDE4A, PDE4B, PDE4C, PDE4D, PGR, PIM1, PIM2, PIM3, PPARG, PRKCZ, ROCK1, STK17A, STK17B, TAAR1, TBXA2R, TRHR, TRPM8

Column: 41598_2025_30784_MOESM1_ESM.pdf-3-CAMK2D
Genes (44): ABCG2, ADRA2A, ADRA2C, AMY1A, AMY2A, ASNS, BRD2, BRD3, C3AR1, CALCRL, CD22, CXCR3, DBF4, DNM1, FABP2, FGF2, FPGS, GABBR1, GABRA2, HRH1, HSD17B7, HSD3B1, IKBKB, JAK1, JAK3, LDHA, MAPK9, MGMT, NEK1, NEU2, NEU4, NMUR2, NPSR1, NPY5R, NR1H4, PAOX, PSEN2, RAF1, SCN5A, SRD5A2, TAOK1, TNK1, TSPO, YWHAG

Column: 41598_2025_30784_MOESM1_ESM.pdf-4-NOX1
Genes (26): ACVR1B, AVPR1B, C5AR1, CACNA1B, CASP6, CDK1, DUSP3, FFAR4, GLS, GPBAR1, HDAC8, HIF1A, IRAK1, KCNK9, NTRK3, PDE11A, PDE3A, PKMYT1, PLAU, PRKAA1, PTPN7, RPS6KA1, SERPINE1, STK3, TLR4, XDH

Column: 41598_2025_30784_MOESM1_ESM.pdf-4-PDE5A
Genes (25): ABL1, ACE2, ADAM17, ADK, AGTR1, AKR1C3, CDK2, CHEK1, ECE1, EPHA2, FHIT, HCAR2, IGFBP3, IRAK4, LGALS7, MME, MMP3, MMP9, PARP1, PNP, ST6GAL1, TNKS, TNKS2, TYMP, YARS1

Column: 41598_2025_30784_MOESM1_ESM.pdf-4-F2R
Genes (26): ALK, AURKB, AVPR1A, AVPR2, CACNA1H, CDK4, CLK1, CNR1, FCGRT, FER, FFAR2, FLT3, HDAC7, HRH3, HRH4, IL6, MAPK14, MARK3, MTNR1A, MTNR1B, NOS3, PAK4, PTK2B, SCN2A, TDP2, TERT

Column: 41598_2025_30784_MOESM1_ESM.pdf-4-KDM4E
Genes (26): ADA, AMD1, ATIC, BCL6, CDA, CDK9, EGLN3, EPAS1, GAA, GRK1, HPRT1, LGALS9, MANBA, MAPK10, MGAM, NAALAD2, NGFR, OGA, P4HTM, PYGL, PYGM, RNASEH1, SI, TK1, USP10, USP13

Column: 41598_2025_30784_MOESM1_ESM.pdf-4-APLNR
Genes (26): AAK1, ACACA, AKT2, ATG4B, BMP2K, BMPR1A, CA3, CCR2, CFD, CNR2, CXCR4, DPP4, GPR55, IDH1, KLK5, KLK7, LTA4H, NEK2, NR1H2, NR1H3, PDK1, PIK3CG, PKN2, PSMB9, SLC1A2, TACR1

Column: 41598_2025_30784_MOESM1_ESM.pdf-4-ESR1
Genes (26): ADCY5, ALOX5, CA13, CA5B, CBR1, CCNE1, CHRNA7, CISD1, CSNK2A1, CTSL, CTSV, CYP2C9, DYRK1A, ELANE, ESR2, FLT4, GLO1, IGF1R, IMPDH2, KCNMA1, MMP16, PCSK7, PLA2G7, RET, STAT3, WEE1

Column: 41598_2025_30784_MOESM1_ESM.pdf-4-TUBB3
Genes (26): AKR1B1, ALPL, ASF1A, CASP7, CCND1, CCND3, CCNE2, CSNK1G1, CXCR2, DYRK2, FAP, GSR, MAPKAPK2, MKNK1, MPI, OR51E2, PDE10A, PDPK1, PLK1, PLK4, PPIA, PTK6, SOAT1, SOAT2, SPHK2, VCP

Column: 41598_2025_30784_MOESM1_ESM.pdf-4-NQO2
Genes (20): ALOX15, BDKRB1, CSF1R, DNMT3B, EHMT1, F9, GPR142, GRIK1, GRIK2, GRIK3, KMO, LYPLA1, LYPLA2, P2RX3, PCNA, PIK3C2B, POLA1, PRSS3, ROCK2, SSTR5

Column: 41598_2025_30784_MOESM1_ESM.pdf-5-Merged_common_targets
Genes (12): LGALS3, MAPK1, NFE2L2, NFKB1, NR1I2, PDGFRA, PTPN11, SERPINE1, SLC2A1, STAT1, TLR4, TTR

Column: 41598_2025_30784_MOESM1_ESM.pdf-5-Unnamed_0
Genes (12): CASP3, CCR2, CXCR4, HDAC9, LMNA, MMP1, MMP13, MMP2, MTOR, NR3C2, PIK3CG, TGFB1

Column: 41598_2025_30784_MOESM1_ESM.pdf-5-Unnamed_2
Genes (12): BCHE, BRAF, EDNRA, EGFR, GBA1, HSPA5, IL2, MAP2K1, MAPK8, NTRK1, PIK3CA, PTGS2

Column: 41598_2025_30784_MOESM1_ESM.pdf-5-Unnamed_3
Genes (12): ABCB1, ALK, BRD4, CDK4, CNR1, F2, F2R, MAPK14, NOS3, PTK2B, SIRT1, TERT

Column: 41598_2025_30784_MOESM1_ESM.pdf-5-Unnamed_4
Genes (12): ABCG2, BCL2, CXCR3, DNMT3B, EZH2, FGF2, GLB1, IL6, JAK2, PCNA, RAF1, RELA

Column: 41598_2025_30784_MOESM1_ESM.pdf-6-PRKAA1
Genes (11): CASP8, CFTR, CYP2A6, HIF1A, HSP90AA1, MIF, NOS2, PDGFRB, PIK3CD, PLAU, PTGS1

Column: 41598_2025_30784_MOESM1_ESM.pdf-6-MMP7
Genes (11): ADAM17, AGTR1, FGFR1, FHIT, HRAS, IGFBP3, KDR, MMP3, MMP9, PARP1, SRC

Column: 41598_2025_30784_MOESM1_ESM.pdf-6-ESR1
Genes (11): ALOX5, AR, ELANE, IGF1R, INSR, MET, NR3C1, RET, SHH, STAT3, TEK

Column: 41598_2025_30784_MOESM1_ESM.pdf-6-PPARG
Genes (11): ADRB2, AKT1, CCND1, CREBBP, CXCR2, ERBB2, GSTP1, NT5E, SOAT1, TGM2, TUBB3

Column: 41598_2025_30784_MOESM1_ESM.pdf-6-DNMT1
Genes (7): ACE, EP300, MAPK3, MDM2, NOS1, PIK3CB, TNF
